Paper: PMC4664170
Source: Rummagene, which extracts columns of genes from supplementary tables. Genes are given as human symbols even where the study used another organism, and not in the table's order.

Column: ddv432.nxml--Target_event
Genes (6): DCLRE1B STXBP4 RAD51B PHTF1 BABAM1 PEX14
